Paper: PMC10106613
Gene lists read by software from the paper's tables and supplementary files (Rummagene). Names were converted to human gene symbols, whatever the organism studied; row order is not kept.

Column: Table2.XLSX-Sheet1-Genes
Caption: Click here for additional data file
Genes (51): TNF, NLRP7, PJVK, CHMP7, IL1B, IL18, GSDMC, IL6, CHMP6, GSDMA, NLRP2, CHMP2A, TP53, TIRAP, CASP3, CASP6, CASP1, NLRP3, BAX, SCAF11, NLRC4, ELANE, GSDMD, CYCS, PLCG1, PRKACA, GSDMB, IL1A, GSDME, CHMP3, NLRP6, IRF1, CASP4, GZMB, AIM2, NOD2, CHMP4C, CHMP4B, NOD1, BAK1, TP63, CASP8, NLRP1, GPX4, CASP5, CHMP4A, HMGB1, IRF2, CASP9, PYCARD, CHMP2B

Column: Table2.XLSX-MSigDB-Pyroptosis_The_Molecular_Signatures_Database
Caption: Click here for additional data file
Genes (27): CASP3, IL1A, BAK1, HMGB1, CASP5, CYCS, IL18, CHMP2B, CHMP2A, IRF2, IL1B, CASP4, GSDMD, BAX, GZMB, CHMP4B, CHMP4C, CHMP6, CASP1, ELANE, TP63, GSDME, CHMP3, CHMP4A, CHMP7, IRF1, TP53

Column: Table2.XLSX-previous_data-Genes
Caption: Click here for additional data file
Genes (33): PRKACA, IL18, NLRP2, CASP3, IL6, GSDME, SCAF11, PLCG1, GSDMB, NLRC4, NOD1, GPX4, CASP6, PYCARD, NLRP7, NLRP1, GSDMA, PJVK, CASP8, CASP5, TNF, CASP1, GSDMD, GSDMC, IL1B, CASP9, AIM2, NOD2, NLRP6, TIRAP, ELANE, NLRP3, CASP4
